Paper: PMC11996113
Source: Rummagene, which extracts columns of genes from supplementary tables. Genes are given as human symbols even where the study used another organism, and not in the table's order.

Column: APJCP-25-4035.nxml-Table_1-Display_name
Genes (18): MMP2 NFKB1 HIF1A TGFB1 JUN KDR APP CCND1 STAT1 FGF2 CD44 FN1 COL1A1 TP53 PPARG EGFR PECAM1 CDC42
